Paper: PMC11839989 (part 3 of 4)
Source: Rummagene, which extracts columns of genes from supplementary tables. Genes are given as human symbols even where the study used another organism, and not in the table's order.

Column: 41467_2025_56896_MOESM22_ESM.xlsx-supplementary_dataset_20-Unnamed_1; 41467_2025_56896_MOESM23_ESM.xlsx-supplementary_dataset_21-Unnamed_1; 41467_2025_56896_MOESM25_ESM.xlsx-supplementary_data_23-Unnamed_1
Genes (2454): A1BG, A2M, AAMDC, AARS1, ABCB7, ABCC1, ABCE1, ABCF1, ABHD10, ABHD11, ABHD14B, ABHD16A, ABLIM1, ABLIM2, ABRAXAS2, ACAA1, ACAA2, ACACB, ACAD8, ACAD9, ACADM, ACADS, ACADSB, ACADVL, ACAT1, ACE, ACIN1, ACLY, ACO1, ACO2, ACOT11, ACOT13, ACOT2, ACOT9, ACP1, ACSF2, ACSL1, ACSL3, ACSS1, ACSS2, ACSS3, ACTA1, ACTA2, ACTB, ACTC1, ACTG1, ACTN1, ACTN2, ACTN3, ACTN4, ACTR1A, ACTR1B, ACTR2, ACTR3, ACY1, ACYP2, ADD1, ADD3, ADH1B, ADH5, ADHFE1, ADIPOQ, ADIRF, ADK, ADPRHL1, ADPRS, ADSL, ADSS1, ADSS2, AFG3L2, AFM, AGA, AGBL1, AGK, AGL, AGPAT3, AGPS, AGRN, AGT, AHCY, AHNAK, AHSA1, AHSG, AHSP, AIDA, AIFM1, AIMP1, AIMP2, AK1, AK2, AK3, AK4, AK6, AKAP1, AKAP12, AKAP13, AKR1A1, AKR1B1, AKR1C2, AKR1C3, AKR7A2, AKT2, ALAD, ALB, ALDH1A1, ALDH1A2, ALDH1B1, ALDH1L1, ALDH2, ALDH3A2, ALDH4A1, ALDH5A1, ALDH6A1, ALDH7A1, ALDH9A1, ALDOA, ALDOC, ALPK3, ALYREF, AMBP, AMPD1, AMPD3, ANK1, ANK2, ANK3, ANKRD2, ANP32A, ANP32B, ANP32E, ANXA1, ANXA11, ANXA2, ANXA3, ANXA4, ANXA5, ANXA6, ANXA7, AOC3, AP1B1, AP2A1, AP2A2, AP2B1, AP4S1, APCS, APEH, APEX1, API5, APIP, APMAP, APOA1, APOA2, APOA4, APOB, APOC1, APOC3, APOD, APOE, APOH, APOL2, APOO, APOOL, APPL1, APRT, ARAF, ARCN1, ARF1, ARF6, ARHGAP1, ARHGAP10, ARHGAP17, ARHGAP18, ARHGDIA, ARHGDIB, ARIH1, ARL16, ARL2, ARL3, ARL6IP5, ARL8A, ARL8B, ARPC2, ARPC3, ARPC4, ARPC5, ARPC5L, ART3, ASAH1, ASB2, ASPA, ASPH, ASPN, ASS1, ATAD1, ATAD3A, ATG4B, ATIC, ATL2, ATL3, ATOX1, ATP1A1, ATP1A2, ATP1B1, ATP1B3, ATP1B4, ATP2A1, ATP2A2, ATP2A3, ATP2B1, ATP2B2, ATP2B4, ATP5F1A, ATP5F1B, ATP5F1C, ATP5F1D, ATP5ME, ATP5MF, ATP5MG, ATP5MJ, ATP5MK, ATP5PB, ATP5PD, ATP5PF, ATP5PO, ATP6V1A, ATP6V1B2, ATP6V1E1, ATP6V1G1, ATPAF1, ATPAF2, ATXN10, AUH, AZGP1, BABAM1, BABAM2, BAG2, BAG3, BANF1, BAZ1B, BCAM, BCAP31, BCAS2, BCAT2, BCHE, BCKDHA, BCKDHB, BCKDK, BCL2L13, BCS1L, BDH1, BGN, BIN1, BKGD, BLMH, BLVRA, BLVRB, BNIP1, BNIP3, BOLA2B, BPGM, BPNT1, BRK1, BROX, BSG, BST1, BTD, BTF3L4, BZW2, C10orf71, C11orf68, C12orf57, C15orf40, C1QBP, C1R, C1S, C2, C3, C4A, C4BPA, C4BPB, C4orf54, C8A, C8orf82, C9, CA1, CA2, CA3, CA4, CA8, CAB39, CACNA1S, CACNA2D1, CACNB1, CACNG1, CACYBP, CALCOCO2, CALD1, CALM1, CALML3, CALML5, CALR, CALU, CAMK2A, CAMK2B, CAMK2D, CAMK2G, CAND1, CAND2, CANX, CAP1, CAP2, CAPG, CAPN1, CAPN2, CAPN3, CAPNS1, CAPRIN1, CAPZA1, CAPZA2, CAPZB, CARD19, CARHSP1, CARM1, CARNS1, CARS1, CASP14, CASP3, CASQ1, CASQ2, CAST, CAT, CAV1, CAV3, CAVIN1, CAVIN2, CAVIN3, CAVIN4, CBR1, CBR3, CBR4, CBX1, CBX3, CCAR2, CCDC124, CCDC134, CCDC22, CCDC28B, CCDC51, CCR7, CCS, CCT2, CCT3, CCT4, CCT5, CCT6A, CCT7, CCT8, CD34, CD36, CD38, CD44, CD47, CD58, CD59, CD5L, CD9, CDC34, CDC37, CDC42, CDC5L, CDH13, CDK5, CDNF, CDV3, CENPV, CEP162, CES2, CFB, CFH, CFI, CFL1, CFL2, CHCHD10, CHCHD2, CHCHD3, CHCHD4, CHMP3, CHMP4A, CHMP4B, CHMP6, CHORDC1, CHP1, CIAO2A, CIAPIN1, CIRBP, CISD1, CISD2, CKAP4, CKAP5, CKB, CKM, CKMT2, CLASP2, CLEC3B, CLIC1, CLIC4, CLIC5, CLINT1, CLIP1, CLPB, CLPP, CLTB, CLTC, CLU, CLUH, CLYBL, CMBL, CMC1, CMC2, CMPK1, CMYA5, CNDP2, CNN1, CNN3, CNOT12, CNP, CNPY2, CNRIP1, COA3, COA6, COASY, COG5, COL15A1, COL18A1, COL1A1, COL1A2, COL3A1, COL4A1, COL4A2, COL5A3, COL6A1, COL6A2, COL6A3, COL6A6, COMMD3, COMT, COPA, COPB1, COPB2, COPE, COPS2, COPS3, COPS4, COPS5, COPS6, COPS7A, COPZ1, COQ10A, COQ3, COQ5, COQ6, COQ7, COQ8A, COQ9, CORO1B, CORO1C, CORO6, COX20, COX4I1, COX5A, COX5B, COX6B1, COX6C, COX7A1, COX7A2, COX7A2L, COX7C, COXFA4, CP, CPA3, CPNE1, CPNE3, CPOX, CPPED1, CPS1, CPSF7, CPT1B, CPT2, CPTP, CRADD, CRAT, CRBN, CREG1, CRELD1, CRIP1, CRIP2, CRKL, CRLF3, CRYAB, CRYL1, CRYM, CRYZ, CS, CSDE1, CSE1L, CSK, CSNK2A1, CSRP1, CSRP2, CSRP3, CSTB, CTBP1, CTNNA1, CTNNB1, CTNND1, CTPS2, CTSA, CTSB, CTSD, CTSH, CTSZ, CTTN, CUL1, CUL2, CUL3, CUL4A, CUL5, CUTA, CUTC, CYB5A, CYB5B, CYB5R1, CYB5R3, CYC1, CYCS, CYFIP1, CYRIB, CYTH1, CZIB, D2HGDH, DAB2, DAD1, DAG1, DAP3, DARS1, DARS2, DAZAP1, DBI, DBT, DCAF11, DCAF6, DCAF7, DCAF8, DCD, DCLK1, DCN, DCTN1, DCTN2, DCTN4, DCUN1D1, DCUN1D2, DCXR, DDAH1, DDAH2, DDB1, DDI2, DDOST, DDRGK1, DDT, DDX1, DDX17, DDX19B, DDX39B, DDX3X, DDX3Y, DDX42, DDX5, DDX6, DECR1, DEFA1B, DEK, DENR, DEPTOR, DERA, DES, DGLUCY, DHCR24, DHRS7, DHRS7B, DHRS7C, DHTKD1, DHX9, DIABLO, DIAPH1, DIP2C, DKC1, DLAT, DLD, DLST, DMAC2L, DMD, DMTN, DNAH10, DNAH7, DNAJA2, DNAJA3, DNAJA4, DNAJB1, DNAJB11, DNAJB4, DNAJB5, DNAJB6, DNAJC11, DNAJC7, DNAJC9, DNASE1L1, DNM1, DNM1L, DNM2, DNPEP, DNPH1, DOHH, DPP3, DPP7, DPT, DPYSL2, DPYSL3, DPYSL4, DR1, DRG1, DRG2, DSC1, DSG1, DSP, DST, DSTN, DTNA, DUSP29, DUSP3, DYNC1H1, DYNC1LI1, DYNC1LI2, DYNLRB1, DYRK1A, DYSF, EARS2, EBF3, ECH1, ECHDC1, ECHDC3, ECHS1, ECI1, ECI2, ECM1, ECPAS, ECSIT, EEA1, EEF1A1, EEF1A2, EEF1B2, EEF1D, EEF1G, EEF2, EEF2K, EFEMP1, EFHD1, EFHD2, EFTUD2, EGFLAM, EGLN1, EHBP1L1, EHD1, EHD2, EHD4, EIF1, EIF1AY, EIF2A, EIF2B2, EIF2B3, EIF2S1, EIF2S2, EIF2S3, EIF3A, EIF3B, EIF3C, EIF3D, EIF3E, EIF3F, EIF3H, EIF3I, EIF3J, EIF3K, EIF3L, EIF3M, EIF4A1, EIF4A2, EIF4A3, EIF4E, EIF4EBP1, EIF4EBP2, EIF4G1, EIF4G2, EIF4H, EIF5, EIF5A, EIF5B, ELAVL1, ELOB, ELOC, EMC2, EMC4, EMD, EMILIN1, EML1, ENDOD1, ENO1, ENO2, ENO3, ENOPH1, ENSA, EPB41, EPB41L2, EPDR1, EPHX1, EPHX2, EPM2A, EPPK1, EPRS1, EPS15, EPS15L1, ERAP1, ERGIC1, ERH, ERI3, ERLIN2, ERP29, ERP44, ESD, ESYT1, ESYT2, ETF1, ETFA, ETFB, ETFDH, ETHE1, EZR, F13A1, F2, F9, FAAH, FABP3, FABP4, FABP5, FAF1, FAH, FAHD1, FAHD2A, FAM114A2, FAM120A, FAM162A, FAM3C, FARSA, FARSB, FASN, FAU, FBL, FBLN1, FBLN2, FBLN5, FBN1, FBP2, FBXO40, FBXO7, FDPS, FDXR, FECH, FERMT2, FETUB, FEZ2, FGA, FGB, FGG, FH, FHIT, FHL1, FHL3, FHOD1, FILIP1, FILIP1L, FIS1, FKBP1A, FKBP2, FKBP3, FKBP4, FKBP7, FLII, FLNA, FLNB, FLNC, FLOT1, FLOT2, FN1, FN3K, FNTA, FRMD3, FSD2, FTH1, FTL, FUBP1, FUCA1, FUNDC2, FXN, FXR1, FXR2, FXYD1, FYCO1, G3BP1, G3BP2, GABARAPL2, GADD45GIP1, GALK1, GALM, GALNS, GAMT, GANAB, GAPDH, GAPDHS, GARS1, GART, GATAD2B, GATD1, GATM, GBE1, GBP1, GBP2, GC, GCDH, GCLC, GCLM, GCN1, GCSH, GDI1, GDI2, GET3, GFM1, GFM2, GFPT1, GFUS, GGA1, GGCT, GGT5, GHITM, GIMAP1, GIMAP7, GLG1, GLIPR2, GLO1, GLOD4, GLRX, GLRX3, GLRX5, GLS, GLTP, GLUD1, GLUL, GMFB, GMPPB, GMPS, GNAI2, GNAQ, GNAS, GNB1, GNB2, GNG12, GNPDA1, GOLGA4, GOLPH3, GOLPH3L, GOSR2, GOT1, GOT2, GPD1, GPD1L, GPD2, GPHN, GPI, GPS1, GPT, GPT2, GPX1, GPX3, GPX4, GRB2, GRHPR, GRPEL1, GRSF1, GSK3B, GSN, GSPT1, GSR, GSS, GSTK1, GSTM1, GSTM2, GSTM3, GSTM4, GSTO1, GSTP1, GSTT1, GSTT2, GSTZ1, GUSB, GYG1, GYS1, H1-0, H1-10, H1-2, H1-5, H2AC20, H2AC8, H2AZ1, H2BC12, H3-3B, H4C16, H6PD, HACL2, HADH, HADHA, HADHB, HAGH, HARS1, HARS2, HAX1, HBA2, HBB, HBD, HBG1, HBG2, HBS1L, HCCS, HDDC2, HDGF, HDHD2, HDHD3, HDHD5, HDLBP, HEBP1, HEBP2, HECTD1, HECTD3, HEXB, HHATL, HIBADH, HIBCH, HIKESHI, HINT1, HINT2, HINT3, HK1, HK2, HLA-A, HLA-B, HLA-C, HLA-DPA1, HLA-DRA, HLA-DRB1, HLA-DRB5, HLA-E, HLCS, HMGB1, HMGB2, HMGCL, HMGCS2, HMOX2, HNRNPA0, HNRNPA1, HNRNPA2B1, HNRNPA3, HNRNPAB, HNRNPC, HNRNPD, HNRNPDL, HNRNPF, HNRNPH1, HNRNPH2, HNRNPH3, HNRNPK, HNRNPL, HNRNPM, HNRNPR, HNRNPU, HOMER1, HOOK3, HP, HP1BP3, HPRT1, HPX, HRAS, HRC, HRG, HSD17B10, HSD17B11, HSD17B12, HSD17B4, HSD17B8, HSDL2, HSP90AA1, HSP90AB1, HSP90B1, HSPA12A, HSPA1A, HSPA2, HSPA4, HSPA4L, HSPA5, HSPA8, HSPA9, HSPB1, HSPB2, HSPB3, HSPB6, HSPB7, HSPB8, HSPD1, HSPE1, HSPG2, HSPH1, HTRA2, HUWE1, HYI, HYOU1, HYPK, IAH1, IARS2, IBA57, IDE, IDH1, IDH2, IDH3A, IDH3B, IDH3G, IDI1, IDI2, IGF2R, IGFBP7, IGFN1, ILF2, ILF3, ILK, IMMT, IMPA1, IMPA2, IMPDH2, INPP1, IPO5, IPO7, IQGAP1, ISCA2, ISCU, ISOC1, ISOC2, ITGA5, ITGA6, ITGA7, ITGAV, ITGB1, ITGB1BP2, ITGB4, ITIH1, ITIH2, ITIH4, ITIH5, IVD, JCHAIN, JMJD7, JPH1, JPH2, JPT2, JSRP1, JUP, KARS1, KCNC1, KCTD12, KDM6B, KGD4, KHSRP, KIAA1217, KIAA1671, KIF5B, KLC1, KLHL40, KLHL41, KNG1, KPNA1, KPNA3, KPNA4, KPNB1, KSR2, KTN1, L2HGDH, L3HYPDH, LACTB, LAMA2, LAMA4, LAMA5, LAMB1, LAMB2, LAMC1, LAMP1, LAMP2, LAMTOR1, LAMTOR3, LAMTOR5, LANCL1, LANCL2, LAP3, LARS1, LASP1, LCMT1, LCN1, LCP1, LDB3, LDHA, LDHB, LDHD, LETM1, LGALS1, LGALS3, LGALS3BP, LGALSL, LIMCH1, LIMS1, LMAN2, LMCD1, LMNA, LMNB1, LMNB2, LMO7, LMOD1, LMOD2, LMOD3, LNPK, LOC102724023, LONP1, LPIN1, LRG1, LRP1, LRPAP1, LRPPRC, LRRC14B, LRRC2, LRRC20, LRRC39, LRRC40, LRRC47, LRRC57, LRRC59, LRRFIP1, LRRFIP2, LSM14B, LSM3, LSM4, LSS, LTA4H, LTF, LUM, LYPLA1, LYPLA2, LYRM7, LYZ, MACROD1, MACROH2A1, MAIP1, MAN2C1, MANF, MAOA, MAOB, MAP1B, MAP1LC3B2, MAP2K1, MAP2K2, MAP2K4, MAP2K6, MAP3K20, MAP4, MAP7D1, MAPDA, MAPK1, MAPK12, MAPK14, MAPK1IP1L, MAPK3, MAPK9, MAPRE1, MAPRE2, MAPT, MARS1, MARS2, MAT2A, MAT2B, MATR3, MB, MBD1, MBNL1, MBP, MCAM, MCCC1, MCCC2, MCFD2, MCM2, MCTS1, MCU, MDH1, MDH2, ME1, ME2, MECP2, MECR, MEMO1, METAP2, METTL26, MFAP2, MFAP4, MGST1, MGST2, MIA3, MICOS10, MICOS13, MICU2, MIEN1, MIF, MIPEP, MIX23, MKRN2, MLEC, MLIP, MLYCD, MMAB, MME, MMRN2, MMUT, MOB1B, MOCS2, MPC2, MPDU1, MPDZ, MPI, MPO, MPST, MRC1, MRPL1, MRPL11, MRPL12, MRPL13, MRPL17, MRPL19, MRPL24, MRPL37, MRPL38, MRPL39, MRPL40, MRPL41, MRPL44, MRPL45, MRPL46, MRPL47, MRPL49, MRPL50, MRPL54, MRPL57, MRPS15, MRPS17, MRPS21, MRPS22, MRPS23, MRPS25, MRPS27, MRPS28, MRPS31, MRPS33, MRPS6, MRPS9, MRRF, MSI2, MSN, MSRA, MSRB2, MT-ATP6, MT-ATP8, MT-CO2, MT-ND2, MT-ND3, MTARC2, MTCH2, MTDH, MTERF3, MTFR1L, MTHFD1, MTM1, MTPN, MTRES1, MTX1, MTX2, MUSTN1, MVP, MYBBP1A, MYBPC1, MYBPC2, MYBPH, MYG1, MYH1, MYH10, MYH11, MYH13, MYH14, MYH2, MYH3, MYH4, MYH6, MYH7, MYH7B, MYH8, MYH9, MYL1, MYL11, MYL12B, MYL2, MYL3, MYL4, MYL5, MYL6, MYL6B, MYL9, MYLK, MYLK2, MYLK3, MYO18A, MYO18B, MYO1C, MYOF, MYOM1, MYOM2, MYOM3, MYOT, MYOZ1, MYOZ2, MYOZ3, MYPN, NAA50, NACA, NADK2, NAGK, NAMPT, NANS, NAP1L1, NAP1L4, NAPA, NAPRT, NARS1, NARS2, NAXD, NAXE, NCAM1, NCEH1, NCK2, NCSTN, NDRG2, NDUFA10, NDUFA11, NDUFA12, NDUFA13, NDUFA2, NDUFA3, NDUFA5, NDUFA6, NDUFA7, NDUFA8, NDUFA9, NDUFAB1, NDUFAF2, NDUFAF3, NDUFAF4, NDUFAF5, NDUFAF7, NDUFAF8, NDUFB1, NDUFB10, NDUFB11, NDUFB3, NDUFB4, NDUFB5, NDUFB6, NDUFB7, NDUFB8, NDUFB9, NDUFC2, NDUFS1, NDUFS2, NDUFS3, NDUFS4, NDUFS5, NDUFS6, NDUFS7, NDUFS8, NDUFV1, NDUFV2, NDUFV3, NEB, NEDD4, NEDD4L, NEDD8, NEK7, NEK9, NENF, NES, NEXN, NGLY1, NHERF2, NHLRC2, NIBAN1, NIBAN2, NID1, NID2, NIF3L1, NIPSNAP2, NIPSNAP3A, NIPSNAP3B, NIT1, NIT2, NLN, NLRX1, NME1, NME2, NMNAT3, NMT1, NNT, NOL3, NOL6, NOMO3, NONO, NOP56, NOP58, NOS1, NOSIP, NPC2, NPEPL1, NPEPPS, NPLOC4, NPM1, NQO2, NR3C1, NRAP, NRBP1, NRDC, NSF, NSFL1C, NSUN2, NT5C, NT5C1A, NT5C3A, NT5DC1, NTMT1, NTPCR, NUBP1, NUCB1, NUCB2, NUCLEOLIN, NUDC, NUDCD2, NUDT16L1, NUDT2, NUDT5, NUDT9, NUMA1, NUP155, NUP43, NUP93, NUTF2, NXN, OBSCN, OCIAD1, OGDH, OGN, OLA1, OMA1, OPA1, OPLAH, OPTN, ORM1, ORM2, OSBP, OSBPL6, OSGEPL1, OSTC, OTUB1, OXCT1, OXSM, OXSR1, P4HA1, P4HB, PA2G4, PABPC4, PABPN1, PACSIN2, PACSIN3, PADI2, PAFAH1B1, PAFAH1B2, PAICS, PAIP1, PAK1, PAK2, PALLD, PALM2AKAP2, PANK4, PARK7, PARP1, PARVA, PARVB, PBDC1, PBXIP1, PC, PCBD1, PCBP1, PCBP2, PCCA, PCCB, PCMT1, PCOLCE, PCYOX1, PCYT1A, PCYT2, PDAP1, PDCD5, PDCD6, PDCD6IP, PDCL3, PDE12, PDF, PDHA1, PDHB, PDHX, PDIA3, PDIA4, PDIA6, PDK1, PDK2, PDK4, PDLIM1, PDLIM3, PDLIM5, PDLIM7, PDP1, PDPR, PEA15, PEBP1, PEBP4, PECAM1, PEF1, PEPD, PERM1, PF4, PFAS, PFDN1, PFDN2, PFDN4, PFDN5, PFDN6, PFKFB1, PFKL, PFKM, PFN1, PFN2, PGAM1, PGAM2, PGD, PGK1, PGK2, PGLS, PGLYRP2, PGM1, PGM5, PGP, PGRMC1, PGRMC2, PHB1, PHB2, PHIP, PHKA1, PHKB, PHKG1, PHPT1, PHYH, PHYKPL, PI16, PIGK, PIN1, PIN4, PIP, PIP4K2A, PIP4K2B, PIP4K2C, PIR, PITHD1, PITPNA, PITPNB, PITRM1, PKM, PLAA, PLBD2, PLCD4, PLEC, PLG, PLGRKT, PLIN2, PLIN3, PLIN4, PLIN5, PLN, PLP2, PLPBP, PLS3, PLXDC2, PML, PMM2, PMPCA, PMPCB, PNP, PNPLA2, PNPLA4, PNPLA6, PNPO, PNPT1, POGLUT3, POLDIP2, POLG, POSTN, POTEF, PPA1, PPA2, PPBP, PPCDC, PPIA, PPIB, PPIC, PPIF, PPIH, PPIL1, PPIL3, PPM1A, PPM1B, PPM1G, PPM1H, PPME1, PPP1CB, PPP1R12A, PPP1R12B, PPP1R2, PPP1R27, PPP1R3A, PPP1R7, PPP2CA, PPP2CB, PPP2R1A, PPP2R2A, PPP2R3A, PPP2R5A, PPP2R5D, PPP3CA, PPP3CB, PPP3R1, PPP5C, PPP6R2, PPP6R3, PPT1, PPTC7, PRDX1, PRDX2, PRDX3, PRDX4, PRDX5, PRDX6, PREB, PRELP, PREP, PREPL, PRKAA2, PRKAB2, PRKACA, PRKAG1, PRKAG3, PRKAR1A, PRKAR1B, PRKAR2A, PRKCQ, PRKCSH, PRKDC, PRKG1, PRKRA, PRMT1, PRMT5, PRNP, PROB1, PRORP, PRPF6, PRR33, PRUNE1, PRXL2A, PSAP, PSIP1, PSMA1, PSMA2, PSMA3, PSMA4, PSMA5, PSMA6, PSMA7, PSMB1, PSMB2, PSMB3, PSMB4, PSMB5, PSMB6, PSMB7, PSMC1, PSMC2, PSMC3, PSMC4, PSMC5, PSMC6, PSMD1, PSMD11, PSMD12, PSMD13, PSMD2, PSMD3, PSMD4, PSMD5, PSMD6, PSMD7, PSMD8, PSMD9, PSME1, PSME2, PSME3, PSPC1, PTBP1, PTCD3, PTER, PTGES2, PTGES3, PTGR1, PTGR2, PTGR3, PTK2, PTMA, PTMS, PTPA, PTPN11, PTRH2, PTRHD1, PUDP, PUF60, PURA, PUS1, PVALB, PXN, PYGB, PYGL, PYGM, QARS1, QDPR, QKI, QRICH1, RAB10, RAB11B, RAB12, RAB14, RAB18, RAB1A, RAB1B, RAB21, RAB24, RAB2A, RAB5B, RAB5C, RAB6A, RAB7A, RAB8B, RAB9A, RABEP1, RABGAP1, RABGEF1, RABGGTA, RABGGTB, RAC1, RACK1, RAD23B, RALA, RAN, RANBP1, RANBP2, RANBP9, RAP1A, RAP2B, RAP2C, RARS1, RASA4, RASIP1, RBBP7, RBKS, RBM14, RBM20, RBM39, RBM8A, RBMX, RBP1, RCC1, RCN1, RCN2, RCN3, RCSD1, RDH13, RDX, REEP5, RETREG1, REXO2, RGCC, RGN, RHOA, RHOC, RIDA, RILPL1, RMDN1, RNASE3, RNF114, RNF123, RNF181, RNH1, RNPEP, RNPS1, RO60, ROCK2, RPA2, RPA3, RPL10, RPL10A, RPL11, RPL12, RPL13A, RPL14, RPL15, RPL17, RPL18, RPL18A, RPL19, RPL22, RPL23, RPL23A, RPL24, RPL26L1, RPL27, RPL27A, RPL3, RPL30, RPL31, RPL35, RPL37A, RPL38, RPL3L, RPL4, RPL5, RPL6, RPL7, RPL7A, RPL8, RPLP0, RPLP1, RPLP2, RPN1, RPN2, RPS10, RPS11, RPS12, RPS13, RPS14, RPS15A, RPS16, RPS17, RPS18, RPS19, RPS2, RPS20, RPS21, RPS23, RPS24, RPS25, RPS26, RPS27, RPS27A, RPS27L, RPS28, RPS3, RPS3A, RPS4X, RPS5, RPS6, RPS6KA3, RPS7, RPS8, RPS9, RPSA, RRAD, RRAS, RRAS2, RRBP1, RRM2B, RRS1, RSU1, RTCA, RTCB, RTN2, RTN3, RTN4, RTN4IP1, RTRAF, RUSF1, RUVBL1, RUVBL2, RWDD1, RWDD4, RYR1, S100A1, S100A10, S100A11, S100A13, S100A16, S100A4, S100A6, S100A7, S100A8, S100A9, SAA1, SAA4, SAE1, SAFB, SAMHD1, SAMM50, SAR1B, SARNP, SARS1, SARS2, SART3, SBDS, SCARB2, SCCPDH, SCFD1, SCFD2, SCN4A, SCP2, SCPEP1, SCRN1, SCRN2, SCRN3, SCYL2, SDCBP, SDHA, SDHAF2, SDHB, SDHC, SDR39U1, SEC13, SEC22B, SEC23A, SEC23IP, SEC31A, SEC61B, SELENBP1, SELENOF, SEPTIN10, SEPTIN11, SEPTIN2, SEPTIN6, SEPTIN7, SERAC1, SERBP1, SERPINA1, SERPINA3, SERPINA4, SERPINA5, SERPINB1, SERPINB6, SERPINC1, SERPIND1, SERPINF1, SERPINF2, SERPING1, SERPINH1, SESN1, SET, SETD3, SETD7, SF3A3, SF3B1, SF3B3, SF3B6, SFPQ, SFXN1, SFXN3, SFXN4, SGCA, SGCB, SGCD, SGCG, SGSH, SGTA, SH3BGR, SH3BGRL, SH3BGRL3, SH3GL1, SH3GLB1, SHMT1, SHMT2, SIRT2, SIRT3, SIRT5, SKIC2, SKIC8, SKP1, SLC16A1, SLC16A3, SLC1A4, SLC22A25, SLC25A11, SLC25A12, SLC25A20, SLC25A24, SLC25A3, SLC25A4, SLC25A5, SLC25A6, SLC27A1, SLC2A1, SLC2A4, SLC30A9, SLC35A4, SLC44A2, SLC4A1, SLIRP, SLK, SLMAP, SMAP1, SMARCC2, SMC1A, SMC3, SMIM20, SMNDC1, SMS, SMTN, SMTNL1, SMTNL2, SMYD1, SMYD2, SNAP23, SNAPIN, SNCG, SND1, SNF8, SNRNP200, SNRNP70, SNRPB, SNRPC, SNRPD2, SNRPD3, SNTA1, SNTB1, SNTB2, SNU13, SNX1, SNX12, SNX15, SNX18, SNX2, SNX3, SNX5, SNX6, SNX9, SOD1, SOD2, SOD3, SORBS1, SPAG7, SPAG9, SPARC, SPARCL1, SPCS2, SPEG, SPPL2A, SPR, SPTA1, SPTAN1, SPTB, SPTBN1, SQOR, SQSTM1, SRI, SRL, SRP14, SRP54, SRP9, SRRT, SRSF1, SRSF10, SRSF3, SRSF5, SRSF6, SRSF9, SSB, SSBP1, SSPN, SSR1, ST13, STAC3, STAM, STARD5, STAT1, STAT3, STAU1, STAU2, STBD1, STEAP4, STIM1, STIP1, STK24, STK38, STMN1, STOM, STOML2, STRAP, STRN, STRN3, STT3A, STT3B, STUB1, STX12, STX4, STX7, STX8, STXBP3, STYXL2, SUB1, SUCLA2, SUCLG1, SUCLG2, SUGT1, SUMO1, SUMO2, SUN1, SUN2, SUOX, SUPV3L1, SURF1, SVIL, SYMPK, SYNC, SYNCRIP, SYNE2, SYNGR1, SYNJ2BP, SYNM, SYNPO, SYNPO2, SYNPO2L, SYNRG, SYPL2, TACC2, TACO1, TAF15, TAGLN, TAGLN2, TALDO1, TARDBP, TARS1, TATDN1, TATDN3, TAX1BP3, TBC1D17, TBCA, TBCB, TBCC, TBCD, TBCE, TCAP, TCEA3, TCP1, TDRD7, TECR, TF, TFAM, TFCP2, TFRC, TGFB1I1, TGFBI, TGM2, THBS1, THBS4, THEM4, THEM6, THOP1, THTPA, THY1, TIGAR, TIMCC, TIMM13, TIMM21, TIMM22, TIMM23, TIMM44, TIMM50, TIMM8A, TIMM8B, TIMM9, TINAGL1, TIPRL, TJP1, TKFC, TKT, TLN1, TLN2, TM9SF2, TMED10, TMED2, TMED4, TMED9, TMEM109, TMEM11, TMEM123, TMEM143, TMEM205, TMEM223, TMEM258, TMEM43, TMLHE, TMOD1, TMOD2, TMOD3, TMOD4, TMPO, TMSB4X, TMT1A, TMUB1, TMX1, TMX2, TMX3, TNNC1, TNNC2, TNNI1, TNNI2, TNNT1, TNNT3, TNPO1, TNS1, TNXB, TOLLIP, TOM1, TOM1L2, TOMM20, TOMM22, TOMM40, TOMM6, TOMM70, TOR1AIP1, TP53BP1, TPD52, TPD52L2, TPI1, TPM1, TPM2, TPM3, TPM4, TPMT, TPP2, TPPP, TPPP3, TPR, TPSB2, TPT1, TRAP1, TRDN, TRIAP1, TRIM21, TRIM25, TRIM28, TRIM32, TRIM54, TRIM55, TRIM63, TRIM72, TRIP10, TRIP12, TRMT10C, TRMT112, TRPT1, TSG101, TSLIG1, TSLIG3B, TST, TSTD1, TTN, TTR, TUBA1B, TUBA3C, TUBA4A, TUBA8, TUBB, TUBB2A, TUBB2B, TUBB3, TUBB4B, TUBB6, TUBGCP2, TUBGCP3, TUFM, TWF2, TXLNB, TXN, TXN2, TXNDC12, TXNDC17, TXNDC5, TXNL1, TXNRD1, TXNRD2, TYMP, U2AF2, UACA, UAP1, UBA1, UBA3, UBA6, UBAC1, UBAP2, UBAP2L, UBE2D3, UBE2G1, UBE2H, UBE2L3, UBE2M, UBE2N, UBE2O, UBE2R2, UBE2V2, UBE3A, UBE4A, UBFD1, UBL4A, UBL5, UBL7, UBLCP1, UBQLN1, UBQLN2, UBQLN4, UBR3, UBXN1, UCHL1, UCHL3, UCHL5, UFD1, UFL1, UFM1, UGDH, UGGT1, UGP2, UNC45B, UPF1, UQCC1, UQCC2, UQCR10, UQCR11, UQCRB, UQCRC1, UQCRC2, UQCRFS1, UQCRH, UQCRQ, USO1, USP10, USP13, USP14, USP15, USP24, USP47, USP5, USP7, UTRN, VAMP3, VAMP5, VAPA, VAPB, VARS1, VAT1, VBP1, VCAN, VCL, VCP, VDAC1, VDAC2, VDAC3, VIM, VKORC1, VPS13C, VPS25, VPS26A, VPS28, VPS29, VPS35, VPS35L, VPS37C, VPS4A, VPS4B, VPS52, VTA1, VTN, VWA1, VWA8, VWF, WARS1, WARS2, WASF2, WDR1, WDR37, WDR44, WDR77, WNK1, XAB2, XIRP1, XIRP2, XPNPEP1, XPO1, XPO7, XRCC5, XRCC6, YARS1, YARS2, YBX3, YTHDF3, YWHAB, YWHAE, YWHAG, YWHAH, YWHAQ, YWHAZ, ZC3H15, ZER1, ZYG11B
